Paper: PMC4006934
Gene lists read by software from the paper's tables and supplementary files (Rummagene). Names were converted to human gene symbols, whatever the organism studied; row order is not kept.

Column: v1.xml-Table_I-Serumbiomarkers
Genes (6): GFAP, IFNA1, IL1B, IL6, TNF, VEGFA
